Paper: PMC10185853
Source: Rummagene, which extracts columns of genes from supplementary tables. Genes are given as human symbols even where the study used another organism, and not in the table's order.

Column: fonc-13-1162653.nxml--CRGs
Caption: GLS, CDKN2A, and GCSH were significantly associated with poor prognosis ( Figure 1B , **Table 2**)  The results of univariate Cox regression analysis and Kaplan–Meier survival analysis of CRGs in TCGA PCa cohortNFE2L2NLRP3ATP7BATP7ASLC31A1FDX1LIASLIPT1LIPT2DLDDLATPDHA1PDHBMTF1GLSCDKN2ADBTGCSHDLST
Genes (19): ATP7A ATP7B CDKN2A DBT DLAT DLD DLST FDX1 GCSH GLS LIAS LIPT1 LIPT2 MTF1 NFE2L2 NLRP3 PDHA1 PDHB SLC31A1
